Paper: PMC2211742
Gene lists read by software from the paper's tables and supplementary files (Rummagene). Names were converted to human gene symbols, whatever the organism studied; row order is not kept.

Column: 1741-7007-5-47.nxml--Unnamed_1
Caption: a total of twelve LIM-class homeobox genes in the human genome (Tables 1 and **4**)  Human LIM, POU, HNF, SINE, TALE, CUT, PROS, ZF AND CERS class homeobox genes and pseudogenesGene symbolISL1ISL2LHX1LHX5LHX2LHX9LHX3LHX4LHX6LHX8LMX1ALMX1BHDXPOU1F1POU2F1POU2F2POU2F3POU3F1POU3F2POU3F3POU3F4POU4F1POU4F2POU4F3POU5F1POU5F1P1POU5F1P2POU5F1P3POU5F1P4POU5F1P5POU5F1P6POU5F1P7POU5F1P8POU5F2POU6F1POU6F2HMBOX1HNF1AHNF1BSIX1SIX2SIX3SIX6SIX4SIX5IRX1IRX1P1IRX2IRX3IRX4IRX4P1IRX5IRX6MEIS1MEIS2MEIS3MEIS3P1MEIS3P2MKXPBX1PBX2PBX2P1PBX3PBX4PKNOX1PKNOX2TGIF1TGIF1P1TGIF2TGIF2P1TGIF2P2TGIF2P3TGIF2P4TGIF2LXTGIF2LYONECUT1ONECUT2ONECUT3CUX1CUX2CUX2P1CUX2P2SATB1SATB2PROX1PROX2ADNPADNP2TSHZ1TSHZ2TSHZ3ZEB1ZEB2ZEB2P1ZFHX2ZFHX3ZFHX4ZHX1ZHX2ZHX3HOMEZCERS2CERS3CERS4CERS5CERS6
Genes (86): ADNP ADNP2 CERS2 CERS3 CERS4 CERS5 CERS6 CUX1 CUX2 HDX HMBOX1 HNF1A HNF1B HOMEZ IRX1 IRX2 IRX3 IRX4 IRX5 IRX6 ISL1 ISL2 LHX1 LHX2 LHX3 LHX4 LHX5 LHX6 LHX8 LHX9 LMX1A LMX1B MEIS1 MEIS2 MEIS3 MKX ONECUT1 ONECUT2 ONECUT3 PBX1 PBX2 PBX3 PBX4 PKNOX1 PKNOX2 POU1F1 POU2F1 POU2F2 POU2F3 POU3F1 POU3F2 POU3F3 POU3F4 POU4F1 POU4F2 POU4F3 POU5F1 POU5F1B POU5F2 POU6F1 POU6F2 PROX1 PROX2 SATB1 SATB2 SIX1 SIX2 SIX3 SIX4 SIX5 SIX6 TGIF1 TGIF2 TGIF2LX TGIF2LY TSHZ1 TSHZ2 TSHZ3 ZEB1 ZEB2 ZFHX2 ZFHX3 ZFHX4 ZHX1 ZHX2 ZHX3
